Gene lists read by software from the paper's tables and supplementary files (Rummagene). Names were converted to human gene symbols, whatever the organism studied; row order is not kept.

Genes (6): TJP1, HSPA1A, IL10, HSPD1, GAPDH, HSPE1
Column: main.nxml-Table_1-Genes

Paper: PMC12142314
